Paper: PMC10632733
Source: Rummagene, which extracts columns of genes from supplementary tables. Genes are given as human symbols even where the study used another organism, and not in the table's order.

Column: MSB-19-e11510-s007.xlsx-WB_RawData-GEL_Number; MSB-19-e11510-s007.xlsx-MeanNormalized-GEL_Number; MSB-19-e11510-s007.xlsx-FoldChange-GEL_Number
Caption: we calculated the mean fold change relative to the DMSO control (Datasets EV1 and **EV2**)  Dataset EV2  Click here for additional data file
Genes (6): MSH5 BAG6 PRB3 C6orf47 CLIC1 GPANK1
